Gene lists read by software from the paper's tables and supplementary files (Rummagene). Names were converted to human gene symbols, whatever the organism studied; row order is not kept.

Genes (7): DPP6, GRM1, GRM5, GRM7, GRM8, LARP7, NEGR1
Column: v1.xml-Table_1-Gene

Genes (11): CNTN4, CTNNA2, DPP6, GRM1, GRM5, GRM7, GRM8, LARP7, NEGR1, SLC7A10, USP24
Column: v1.xml-Table_2-Gene

Paper: PMC4310555
